Paper: PMC8261504 (part 109 of 183)
Source: Rummagene, which extracts columns of genes from supplementary tables. Genes are given as human symbols even where the study used another organism, and not in the table's order.

Column: ADVS-8-2101458-s006.xlsx-S_Table_8_1_TCGA-Unnamed_78
Caption: Supporting Table 8.1  Click here for additional data file
Genes (1453): A4GALT, AAAS, AADAT, AATF, ABCB7, ABCB8, ABCC9, ABCG2, ABHD4, ABHD5, ABI2, ABL1, ACADM, ACAT2, ACKR3, ACOX1, ACSF2, ACSM3, ACTB, ACTG2, ACTR3, ADA, ADAMTS1, ADAR, ADCY1, ADCY3, ADCY6, ADGRE1, ADH1B, ADM, ADRA2B, ADRB3, AFF1, AGER, AGPAT5, AGRN, AHCY, AHDC1, AHNAK, AK2, AK4, AKAP8L, AKR1C2, AKT1S1, ALAD, ALCAM, ALDH1A3, ALDH3B1, ALDH9A1, ALDOA, ALG12, ALOX5, ALOXE3, ALPP, ANAPC5, ANKRD1, ANKRD11, ANXA11, ANXA8L1, AOC3, AOPEP, AP5Z1, APBB1, APBB1IP, APBB2, APEX1, APH1B, APOBEC3B, AQP4, ARCN1, AREG, ARF6, ARHGAP25, ARHGAP9, ARHGEF10, ARHGEF28, ARHGEF5, ARID1A, ARL5B, ARL6IP1, ARPC3, ARRDC4, ARSF, ARX, ASIP, ASNS, ASRGL1, ASTN2, ATF1, ATF4, ATP12A, ATP5MC1, ATP5MC3, ATP5ME, ATP5PB, ATP5PD, ATP6V0B, ATP6V1B2, ATP7B, ATRAID, AUTS2, AVL9, B3GALT4, B3GNT2, BACE1, BAHCC1, BAHD1, BAIAP2, BAZ1A, BBX, BCR, BDKRB2, BHLHE40, BIRC3, BLVRB, BMI1, BMP1, BMP2, BMP3, BOLA1, BOLA3, BPIFC, BPTF, BRCA1, BRCA2, BRD2, BRD3, BRIP1, BRS3, BTBD3, BTG2, BTRC, BUB1, BUB1B, BZW1, C12orf60, C1QA, C1QB, C1QC, C1S, C3, C3orf70, C4BPA, C4orf46, C5orf24, C6, C6orf58, C6orf62, C8B, CAB39, CACNA1G, CACNA1I, CACNG2, CACNG3, CALCR, CALM1, CALR, CAMK2B, CAMKK1, CAPG, CAPN6, CAPS2, CASP2, CASP7, CASP8, CASP8AP2, CAST, CAT, CATIP, CATSPER3, CAV1, CBS, CC2D1A, CCDC198, CCDC91, CCDC9B, CCL2, CCL22, CCL24, CCL25, CCL3, CCL5, CCL8, CCN1, CCN2, CCN5, CCNA2, CCNB1, CCNB2, CCND1, CCND2, CCNE1, CCNG1, CCNI, CCR5, CCR9, CCS, CCT6A, CD151, CD1B, CD24, CD274, CD38, CD40, CD44, CD47, CD6, CD69, CD74, CD8A, CD8B, CDC20, CDC25B, CDC42, CDC42EP2, CDCA5, CDCA8, CDH11, CDH17, CDH6, CDIPT, CDK1, CDK9, CDKN1A, CDKN1C, CDO1, CDS1, CEBPD, CELF6, CEP112, CEP135, CEP55, CEP70, CEP97, CFAP126, CFAP210, CFDP1, CFLAR, CHAF1A, CHCHD6, CHEK1, CHKA, CHMP2B, CHPF2, CHRD, CHST1, CHST7, CIRBP, CISD1, CKLF, CLCA4, CLCN4, CLDN15, CLDN2, CLIC4, CLIC6, CLPTM1, CLTB, CNBP, CNOT1, CNOT10, COCH, COL11A2, COL1A2, COL21A1, COL22A1, COL27A1, COL4A6, COL6A1, COLEC12, CORO2A, COX8A, COXFA4, CP, CPD, CPM, CPOX, CREG1, CRIP2, CRTAC1, CSDC2, CSF1, CSF1R, CSNK1A1, CSRP1, CSRP2, CST2, CSTB, CTNNA1, CTNNB1, CTNND1, CTSH, CUBN, CX3CL1, CXADR, CXCL1, CXCL10, CXCL12, CXCL16, CXCL2, CXCL8, CXCR4, CXXC1, CXXC5, CYB5A, CYC1, CYCS, CYP11B2, CYP17A1, CYP2J2, CYP4A11, CYP4F11, CYP4F2, CYRIA, DAB2, DAD1, DAP, DCK, DDIT3, DDR1, DDX10, DDX17, DDX19A, DDX19B, DDX39A, DEFB113, DEK, DENND5B, DEPDC1B, DESI1, DHCR24, DHCR7, DHDDS, DIABLO, DIP2A, DIPK1A, DLG5, DLGAP5, DMAC2, DMXL1, DNAJA1, DNAJB4, DNAJC15, DNAJC21, DNAJC27, DNAJC9, DNTT, DNTTIP1, DOCK1, DOK2, DOLK, DPP8, DPY19L1, DUSP3, DUSP6, DYNC1H1, DYNC1I1, DYNLRB1, DYNLT2B, DYNLT3, E2F3, E2F8, ECI2, ECT2, EDNRA, EEF1A1, EEF1D, EEF1E1, EEF2, EFCAB11, EFNA1, EFNA2, EGFR, EGR2, EI24, EIF2AK2, EIF2S1, EIF2S2, EIF4A3, EIF4B, EIF4EBP1, ELANE, ELAPOR2, ELMOD2, ELOVL6, ELP3, EMC1, EMID1, EML1, EN2, ENC1, ENO1, EOMES, EPB41L3, EPHA1, EPHB2, EPN3, EPOR, EPS8, EPX, ERAP1, ERAS, ERBB3, EREG, ESR1, ETNPPL, ETS1, ETV2, EVI2A, EXOSC4, EZR, F11R, F2, F2R, F3, FAAP100, FADS3, FAM107B, FAM114A1, FAM13A, FAM149A, FAM181B, FAM20C, FAM234B, FAM78A, FAM81A, FANCC, FARSA, FASTKD1, FAT3, FAU, FBRSL1, FBXO5, FCER1G, FCGR2B, FDFT1, FDXR, FEN1, FERMT2, FGD4, FGF7, FGF8, FGF9, FGFR1, FGFR3, FGG, FKBP10, FKBP11, FLNC, FMO5, FN1, FOLH1, FOS, FOSL1, FOSL2, FOXE1, FOXK2, FRY, FRZB, FST, FSTL1, FURIN, FUT8, FXR1, FXYD5, FZD1, GABRA3, GABRP, GADD45G, GALR1, GAS1, GAS7, GBP2, GBP6, GCH1, GCKR, GDF6, GDI1, GFI1, GGCX, GGT5, GHITM, GID4, GINS2, GINS3, GJA1, GJB2, GLRA3, GLS, GLTP, GLUL, GLYR1, GMFB, GMPS, GNA13, GNA15, GNAI1, GNAS, GNAT2, GNB1, GNG11, GNG13, GNG3, GNG7, GNRH1, GOLGB1, GOPC, GOT1, GPC6, GPD1, GPNMB, GPR87, GPRC5A, GPT, GPX3, GPX8, GREM1, GRK5, GRN, GRP, GSAP, GSDMD, GSTM1, GSTO1, GTF2A1, GTF2A2, GTF2H1, GTF2IRD1, GTF3A, GUCY1A1, GULP1, H1-0, H2AC11, H2AC15, H2AJ, H3-3B, H3C1, H3C11, H3C6, H3C7, H4C3, H4C4, H6PD, HACD3, HADHA, HAGH, HAL, HBEGF, HCCS, HCFC1R1, HDAC4, HDAC7, HECTD4, HERC5, HIPK1, HIVEP1, HIVEP2, HLA-C, HLA-DPB1, HLA-DQA2, HLA-DRA, HLA-DRB5, HLA-E, HLA-F, HLX, HMBOX1, HMCN2, HMGB2, HMGCL, HMGCR, HNRNPH2, HNRNPU, HOXA4, HOXB13, HOXB5, HOXC5, HOXD11, HOXD3, HPSE, HPX, HRH2, HS3ST1, HSD17B13, HSD17B2, HSD3B7, HSF2, HSP90B1, HSPA6, HSPA8, HSPD1, HSPE1, HSPH1, HTR2A, HTR6, IARS1, ICAM3, ID2, IDO1, IFI16, IFI30, IFITM1, IFNA17, IFNA4, IFNAR1, IFNG, IFNK, IGF1, IGF2, IGFBP3, IGHMBP2, IGL, IL18, IL1R1, IL21R, IL2RA, IL2RB, IL2RG, IL6, IL6ST, ILF2, ILF3, INA, INHBB, INIP, INPP1, INPP5J, IRAK3, IRF1, IRF2, IRF2BPL, IRX1, ISG15, ISG20, ISL1, ITGAV, ITK, ITM2A, ITPRIPL2, ITSN2, JAM2, JCHAIN, JRKL, JUN, KANK2, KAT5, KCNAB1, KCNJ9, KCNK1, KCNK2, KCNMA1, KCNS3, KCTD12, KDM2B, KDM3A, KDM4B, KIAA1217, KIF11, KIF15, KIF21B, KIF5C, KIR2DL4, KLHDC7A, KLHL9, KLK7, KMT2A, KNL1, KPNA2, KRT13, KRT18, KRT35, KRT84, LAD1, LALBA, LAMA2, LAP3, LAPTM4A, LAPTM5, LDHA, LDLR, LEF1, LGALS1, LGALS12, LGALS3, LGALS3BP, LGALS8, LGMN, LGR5, LIG4, LLGL1, LMO2, LNPEP, LNX1, LNX2, LOX, LPXN, LRCH1, LRFN5, LRIG1, LRP1, LRP2BP, LRRC31, LRRK1, LTBP2, LY75, LYVE1, LYZ, M6PR, MAB21L3, MACO1, MAD2L1, MAFF, MAG, MAGEE2, MAOA, MAP2K1, MAP2K2, MAP3K11, MAP3K20, MAP3K6, MAPK14, MAPK3, MAPK9, MAPT, MARCKS, MAX, MB, MBD4, MCAM, MCAT, MCL1, MCM7, MCTP1, MDFIC, MDH1, MDM2, MECOM, MED18, MED26, MEIS1, MELK, MEST, METRNL, METTL1, METTL9, MFAP4, MFAP5, MFGE8, MGST1, MGST3, MICB, MID1, MID1IP1, MKI67, MLLT1, MLLT3, MMGT1, MMP13, MMP9, MNT, MOSPD3, MPC2, MPO, MPST, MPV17, MPZL1, MRPL3, MRPL40, MRPL58, MSH6, MSN, MSX1, MTARC1, MTF2, MTFR2, MTHFD1, MTMR8, MTUS2, MTX2, MYB, MYC, MYCT1, MYH7, MYL11, MYL3, MYLK2, MYO7A, MYOM2, NAA10, NAA16, NAA25, NAGA, NAGS, NALF1, NAMPT, NAP1L1, NAPRT, NAV2, NBL1, NBPF11, NCBP2, NCKAP1L, NCOR2, NCS1, NDC80, NDFIP2, NDN, NDNF, NDRG1, NDUFA3, NDUFB3, NDUFB9, NDUFC1, NDUFS8, NDUFV1, NECTIN2, NEDD9, NEIL2, NELFCD, NEO1, NES, NEURL1, NFKB2, NFKBIA, NFX1, NHLH2, NIBAN1, NKAIN1, NKX2-1, NLK, NLRP3, NMB, NMD3, NME4, NNMT, NNT, NOAZFP, NOG, NOP16, NOP56, NOTCH1, NPM1, NPTN, NPTX2, NPY1R, NQO1, NR2F1, NR3C1, NR4A1, NRG1, NRP2, NSFL1C, NSMAF, NT5C3A, NTM, NTRK1, NUP107, NUP50, NUPR1, OAZ3, OBSCN, OCA2, OCIAD1, ODC1, OFD1, ONECUT3, OR10G9, OR2T33, OR5I1, OR5P2, OR7D2, OR8I2, OR9G4, ORC6, OSCP1, OSGEPL1, OTC, OTUD5, OXLD1, OXTR, P2RX5, PABPC1, PACSIN3, PADI1, PADI4, PANK4, PARP1, PBLD, PCBP1, PCDHA6, PCDHB8, PCGF2, PCOLCE, PCOLCE2, PCSK6, PDE4D, PDE6H, PDGFRA, PDGFRB, PDPK1, PDX1, PDXK, PECAM1, PELI2, PEX11A, PEX26, PEX7, PFDN2, PFKP, PGAM1, PGAP2, PGAP6, PGR, PHACTR2, PHLDA1, PHLDA2, PHPT1, PHTF2, PI3, PIERCE1, PIEZO1, PIGP, PIH1D2, PIK3C2A, PIK3CA, PIK3CB, PIK3CD, PIK3R1, PIK3R2, PIK3R3, PIK3R5, PINX1, PIP4K2A, PITX2, PKM, PKP4, PLA2G2C, PLA2G3, PLA2G4C, PLAGL2, PLBD1, PLCB4, PLCG1, PLCXD1, PLD1, PLD3, PLEK, PLGLB2, PLIN4, PLPP5, PLXDC1, PLXNB2, PLXNC1, PLXND1, PNLIPRP1, PNMA8A, PNP, POLA1, POLD3, POLE, POLE2, POLR2E, POLR2H, POLR2J2, POLR3G, POP7, PORCN, POSTN, POU2AF1, POU4F1, PPARG, PPFIBP1, PPIC, PPID, PPIP5K2, PPL, PPM1B, PPM1G, PPP1R17, PPP1R26, PPP2CA, PPP2CB, PPP2R1B, PPP2R3B, PPP3CA, PRAME, PRDX5, PRELID3B, PRF1, PRKACB, PRKACG, PRKAR1A, PRKAR1B, PRKAR2B, PRKCA, PRMT8, PRNP, PRODH, PROP1, PRPF40A, PRUNE1, PRXL2C, PSAP, PSAT1, PSEN1, PSEN2, PSMA5, PSMA6, PSMB10, PSMB5, PSMB8, PSMC6, PSMD11, PSMD12, PSMD2, PSMD5, PSMD6, PSMD8, PSMD9, PSME2, PSME3, PSMF1, PTAFR, PTCH1, PTEN, PTGES3, PTGIS, PTGS2, PTHLH, PTN, PTPN1, PTPN11, PTPN3, PTPN7, PTPRCAP, PTPRE, PTPRF, PTPRO, PTX3, PURB, PVALB, PVR, PWWP3B, PXDN, PXN, PYCARD, PYCR1, PYY, QSOX1, RAB31, RAB6A, RAB9A, RAC1, RACGAP1, RAD21, RAD9A, RAET1E, RAMP1, RAP1B, RAPH1, RARA, RARG, RARRES2, RASA4, RASAL1, RASGRP1, RASSF7, RASSF8, RB1, RBBP7, RBBP9, RBL2, RBM14, RBM39, RBPJ, RBPMS, RBPMS2, RCN1, RECQL, REEP3, RELA, RGCC, RGS18, RHAG, RHBDF1, RHO, RHOA, RHOBTB3, RHOD, RHOJ, RHOV, RIN1, RMDN3, RNASE3, RNASE6, RND1, RND3, RNF135, RNF144B, RNF17, RNF19A, RNF7, RNPC3, ROCK2, RP9, RPAP1, RPL22, RPL27, RPL3, RPL32, RPL35A, RPL41, RPL6, RPL9, RPLP0, RPLP1, RPN2, RPP38, RPS19, RPS20, RPS26, RPS3A, RPS6KA1, RPS6KA5, RPS6KB2, RPTOR, RPUSD2, RRAGD, RRM1, RSPH4A, RSRC1, RSRP1, RUNDC3B, RUNX1T1, RUVBL1, RXRA, RYBP, S100A12, S100A13, S100A4, S100P, S1PR3, SAA1, SAE1, SAP18, SAR1A, SAT1, SBK1, SBNO2, SCAMP4, SCAND1, SCCPDH, SCD, SCGB3A1, SCN2B, SDC2, SDCBP2, SEC24A, SEC61A2, SEMA3D, SENP2, SEPHS1, SERBP1, SERINC5, SERPINA1, SERPINE2, SERPING1, SESN2, SFN, SFRP1, SGK1, SHISAL2B, SHOC1, SIGIRR, SIM2, SIPA1L1, SIVA1, SIX3, SLA, SLAMF1, SLC12A2, SLC13A1, SLC16A1, SLC19A2, SLC1A3, SLC1A4, SLC22A11, SLC22A15, SLC25A20, SLC25A27, SLC25A37, SLC29A1, SLC2A10, SLC30A1, SLC30A10, SLC35A3, SLC35D1, SLC35E4, SLC39A6, SLC39A8, SLC4A4, SLC5A8, SLC7A11, SLC7A14, SLC7A2, SMAD4, SMARCA1, SMARCD2, SMYD5, SNRPA, SNRPA1, SNRPB2, SNRPD2, SNRPG, SNTB2, SNX2, SOCS3, SOCS4, SOCS7, SOD2, SORL1, SORT1, SOS1, SOS2, SOX13, SP100, SPACA6, SPAG9, SPARC, SPATA45, SPECC1, SPHK1, SPINDOC, SPINK1, SPINK2, SPINK7, SPO11, SPOCK1, SPRED2, SPRR4, SRC, SRD5A2, SRGN, SRPX, SRSF3, SRSF5, SSB, SSBP3, SSTR2, ST3GAL6, ST7, ST8SIA6, STC1, STC2, STEAP4, STK17B, STRA6, STS, STT3A, STX18, STX5, STXBP5, SULT1A3, SVIL, SYK, SYNCRIP, TAC1, TAC3, TAF1, TAP1, TARDBP, TBC1D1, TBC1D30, TBC1D9, TBCD, TBL3, TCEA1, TCF23, TCF7, TCIM, TCL1B, TCOF1, TDO2, TEF, TEK, TENT5A, TERF2IP, TFF3, TFPT, TFRC, TGFA, TGFB1, TGFBR3, TGOLN2, THBS1, THOC5, THRB, TIAM1, TIGAR, TIGD3, TIMELESS, TIMP3, TIPIN, TJP1, TK1, TLE3, TM7SF3, TMED2, TMEM106B, TMEM132A, TMEM147, TMEM14A, TMEM158, TMEM263, TMEM35A, TMEM45A, TMEM79, TMPRSS11B, TMTC2, TNFAIP3, TNFAIP6, TNFAIP8, TNNC1, TNNT1, TNNT2, TNXB, TOB1, TOP1MT, TOP2A, TOPBP1, TP53AIP1, TP53I3, TPBG, TPD52L1, TPM3, TPR, TRA2B, TRAF3, TRAF3IP3, TRAF6, TRANK1, TRAPPC10, TRIM22, TRIM33, TRIM37, TRIO, TRIP13, TRMT1, TRMT2A, TRO, TRPC7, TRPS1, TRPV2, TSC2, TSC22D3, TSPAN5, TSPAN7, TSPAN8, TTC3, TTC8, TTK, TUBA3C, TUBA8, TUBB3, TUBB4A, TUBGCP3, TUG1, TWF1, TXNIP, TYRO3, UBA52, UBE2C, UBE2D1, UBE2E1, UBE2Q1, UBE2QL1, UBE2S, UBE2T, UBE4B, UFSP2, UGCG, UGDH, UGT1A9, UGT2B17, UGT2B7, UNC5D, UPF1, UPP1, UQCC4, UQCR11, UQCRHL, UROD, USP15, UTP4, UTY, UXS1, VAMP3, VASP, VCAN, VCPIP1, VDAC1, VDAC2, VEZT, VHL, VIM, VMA22, VWF, WDHD1, WDR1, WDR11, WDR12, WDR75, WDR83, WNT5B, WNT7A, WNT8A, WT1, WWC3, WWOX, WWP1, XAB2, XIAP, XPO1, XRCC6, XYLT2, YME1L1, YY1, ZBTB6, ZCCHC3, ZDHHC24, ZFHX3, ZFYVE1, ZFYVE26, ZMIZ2, ZMYM1, ZNF114, ZNF197, ZNF211, ZNF221, ZNF292, ZNF343, ZNF395, ZNF415, ZNF449, ZNF45, ZNF532, ZNF560, ZNF600, ZNF766, ZNF777, ZNFX1, ZNRF3, ZSCAN21, ZSCAN31

Column: ADVS-8-2101458-s006.xlsx-S_Table_8_1_TCGA-Unnamed_79
Caption: Supporting Table 8.1  Click here for additional data file
Genes (1467): AAK1, AARS1, AASS, ABAT, ABCC1, ABCC5, ABCD2, ABHD3, ABL1, ACAA2, ACBD3, ACBD4, ACE2, ACOT8, ACP1, ACSL1, ACSL5, ACSM1, ACTG1, ACTN1, ACTN2, ACTR3, ADAM19, ADAM23, ADAMTS19, ADAMTS2, ADCY10, ADCY2, ADCY7, ADIPOQ, ADIRF, ADORA2B, ADRB1, ADRB2, ADRM1, ADSS2, AFG3L2, AGER, AGO2, AGPAT1, AGRN, AGTR2, AHCY, AIRE, AJUBA, AKAP10, AKR1C1, AKR1C2, ALCAM, ALDH3B2, ALDH6A1, AMMECR1, ANAPC5, ANAPC7, ANKRD28, ANKRD40, ANXA2R, ANXA3, ANXA4, ANXA5, ANXA6, AP1S2, AP1S3, AP2A1, APLP2, APOBR, APOC4, APP, AQP5, AR, ARAF, ARAP1, AREG, ARF1, ARF5, ARFGEF2, ARG1, ARHGAP15, ARHGEF12, ARHGEF3, ARHGEF40, ARL4C, ARL4D, ARMC8, ARMCX4, ARPP19, ARSI, ARVCF, ASAH1, ASAP1, ASNS, ASPM, ASPSCR1, ASS1, ASXL1, ATAD2, ATF2, ATF5, ATG5, ATL3, ATN1, ATOSB, ATOX1, ATP10B, ATP5F1A, ATP5F1E, ATP5MC2, ATP5ME, ATP5PB, ATP6AP2, ATP6V0A2, ATP6V0D2, ATP6V1E1, ATP8A1, AUH, AUP1, AURKA, AVPI1, AXL, B3GNT6, B4GALT3, B9D1, BACC1, BACH1, BBS4, BCAT2, BCL2, BCL2A1, BEX3, BHLHE40, BIRC2, BIRC5, BMAL2, BMP1, BMP4, BMPR1A, BNIP3, BOD1L1, BPHL, BRCA1, BRI3BP, BRMS1, BSPRY, BTG3, BUB1, BUB3, BZW2, C12orf76, C19orf18, C1QB, C1R, C3orf52, C3orf70, C5AR1, C5orf34, C9orf153, CACNA1H, CADPS, CALD1, CALHM5, CALM2, CAMK2D, CAMKK2, CANX, CAPG, CAPN1, CAPN2, CAPN3, CARD10, CASP1, CASP10, CASP4, CAT, CAV1, CAVIN1, CBFB, CBR3, CCDC15, CCL2, CCN2, CCNA1, CCNB1, CCNB1IP1, CCNB2, CCND1, CCNE1, CCNF, CCNG1, CCNG2, CCNL2, CCNT2, CCPG1, CCR8, CCSAP, CD151, CD1E, CD24, CD300C, CD3D, CD55, CD72, CD8A, CD8B, CDA, CDC14A, CDC20, CDC23, CDC25B, CDC27, CDC42, CDC42EP4, CDC45, CDC5L, CDC6, CDC7, CDCA4, CDH24, CDH3, CDHR2, CDK1, CDK12, CDK14, CDK16, CDK4, CDK6, CDK7, CDKN1A, CDKN2A, CDO1, CDV3, CDYL2, CEACAM1, CEBPB, CECR2, CENPH, CEP164, CEP55, CEP57, CEP72, CEP76, CES1, CFAP251, CFD, CFL1, CHCHD4, CHD2, CHMP3, CHMP5, CHRDL1, CHRNB4, CHST10, CHTF8, CIAO1, CIITA, CIRBP, CISD1, CIT, CITED1, CITED2, CLASP1, CLCC1, CLDN5, CLDN6, CLDN8, CLEC11A, CLEC7A, CLIC2, CLIC3, CLOCK, CLP1, CLTB, CNN3, CNOT6L, CNPY4, COL15A1, COL4A1, COL4A2, COL5A1, COL6A3, COLGALT1, COMMD1, COMMD4, CORO1A, CORO2A, COX8A, COXFA4, CP, CPED1, CPSF3, CPT2, CPVL, CRABP2, CREB1, CREM, CRIP2, CRISPLD1, CRISPLD2, CRKL, CRLF1, CROT, CRYAB, CSF3, CSGALNACT2, CSMD1, CSNK1D, CSNK1G2, CSPG4, CSRP3, CST3, CSTF2, CTDSPL, CTH, CTNNA2, CTNNA3, CTNNAL1, CTNNBL1, CTNND1, CUBN, CUL2, CUL5, CWC15, CX3CR1, CXCL1, CXCL8, CYB5A, CYB5R1, CYBC1, CYFIP2, CYP1B1, CYP26A1, CYP3A43, CYP7A1, CYP8B1, CZIB, DAAM1, DAG1, DARS1, DAZAP2, DCN, DCUN1D3, DCXR, DDIT3, DDIT4, DDR1, DDX10, DDX41, DDX46, DDX6, DDX60, DEFB114, DEPTOR, DESI2, DHCR24, DHDH, DHRS12, DHX58, DICER1, DLG1, DLGAP4, DLGAP5, DLL1, DLX1, DNAI3, DNAJA3, DNAJB2, DNAJC15, DNAJC24, DNAJC9, DNASE1, DNASE2, DNER, DOK1, DONSON, DPCD, DPEP2, DPM1, DPP4, DPYD, DRAM2, DRD2, DRD3, DRG1, DSG2, DTWD1, DYNC1I2, DYNLT3, ECH1, ECI2, ECM1, ECT2, EDN1, EEF1E1, EEF2, EFNA5, EFR3A, EGR1, EGR3, EIF2AK1, EIF3J, EIF5A, ELL2, ELL3, ELOC, ELOVL5, EMCN, EMILIN2, EMP2, ENDOD1, ENO2, ENSA, ENTPD5, EP300, EPB41L2, EPHA3, EPHX2, EPO, EPPK1, ERGIC1, ERGIC2, ERI2, ESCO2, ESPL1, ESR1, ETV4, EVI2A, EXO1, EYA4, EZR, F11R, F13A1, F2R, F2RL1, FAABTP, FABP4, FAH, FAM114A2, FAM13B, FAM43A, FANCI, FAS, FBP1, FBXO21, FBXW10, FCGR2B, FCGR2C, FCHO2, FEM1C, FERMT2, FGF17, FGF23, FGF7, FGFR2, FGFR3, FGG, FGGY, FH, FITM1, FJX1, FKBP1A, FLT3LG, FN1, FNDC3A, FOLR2, FOSL2, FOXA1, FOXP3, FST, FSTL1, FTH1, FUS, FUT4, FXR1, FZD6, FZD7, G3BP1, GABPB1, GABRA4, GADD45A, GALM, GALNT6, GATA2, GATA4, GBP1, GCK, GCSAM, GEMIN2, GFRA1, GINS1, GINS3, GJA1, GJB3, GLCCI1, GLOD4, GLT8D1, GLUL, GNA14, GNAI1, GNAI2, GNAI3, GNAZ, GNB2, GNG10, GNG2, GNG4, GNLY, GNPAT, GNS, GOLM1, GOLT1B, GOT2, GPA33, GPAA1, GPC3, GPC5, GPR139, GPR146, GPR149, GPR173, GPR18, GPR19, GPR27, GPR45, GPRC5C, GPRIN3, GPX3, GRPEL2, GRPR, GRWD1, GSE1, GSK3B, GSN, GTSE1, GUCA1B, GUCY1A1, GUK1, GZF1, GZMB, H1-0, H1-10, H2AC11, H2BC11, H2BC5, H3C11, H3C4, H3C8, H4C6, H4C8, HADHA, HADHB, HAUS6, HCFC1R1, HDAC2, HDAC4, HDLBP, HEATR5A, HELQ, HES1, HHIP, HIC1, HIC2, HIRA, HIVEP2, HIVEP3, HJURP, HK2, HLA-B, HLA-DQA1, HLA-DRA, HLA-DRB1, HLF, HMGB2, HMGCR, HNRNPA0, HNRNPC, HNRNPD, HNRNPH3, HNRNPK, HOMER1, HOOK1, HOXA4, HOXA5, HOXA7, HOXB4, HOXB5, HPN, HRC, HS6ST3, HSD17B10, HSD17B11, HSD17B12, HSP90B1, HSPA6, HSPA8, HSPA9, HSPB1, HSPB2, HTR7, IBSP, ICAM1, ID1, IDI1, IER3, IFI44, IFI6, IFIT3, IFIT5, IFITM1, IFNA2, IFNA21, IFNAR2, IFNGR1, IGF2BP3, IGFBP3, IGFBP5, IGFBP6, IGSF10, IKBKB, IL13RA2, IL17A, IL17F, IL1A, IL1RAP, IL1RN, IL33R, IMPA2, INPP1, INPP5D, INSRR, IPCEF1, IPO7, IPO8, IQGAP1, IRF1, IRF4, IRF6, ISG15, ISG20, ISL1, ITGA5, ITGA6, ITGA7, ITGAL, ITGAM, ITGB6, ITGB7, ITGB8, ITIH3, IVD, JADE1, JAG1, JAG2, JAK1, JAM3, JCHAIN, JPH1, JUN, JUNB, JUND, JUP, KAZN, KCNE5, KCNF1, KCNK3, KCNN2, KCNN4, KDELR2, KHDRBS3, KHSRP, KIF13A, KIF1A, KIF1B, KIF22, KIF25, KIF3C, KITLG, KLF10, KLF4, KLF5, KLF9, KLK5, KRT17, KRT23, KRT38, KRT73, KSR1, KYAT3, KYNU, LALBA, LAMA3, LAMB3, LAMC3, LAMTOR1, LAP3, LARP1B, LASP1, LBH, LCP2, LDB1, LDHA, LEP, LEPROTL1, LGALS3BP, LGMN, LHCGR, LMAN1, LMBR1, LMBRD1, LMNB1, LMO7, LNPEP, LONP2, LOXL1, LPAR2, LPCAT1, LRP10, LRP2, LRRC15, LRRC58, LTC4S, LXN, LYN, LYZ, MAD1L1, MAF, MAL, MAN1C1, MAN2A2, MAOA, MAP2K1, MAP2K3, MAP3K5, MAPK1, MAPK10, MAPK9, MAPKAPK2, MARCKS, MARCKSL1, MARK2, MASP1, MBNL1, MCAM, MCM2, MCM5, MCM6, MCUB, MDM2, MEAK7, MED24, MED27, MED9, MEF2D, MEP1A, MET, MFSD12, MIF, MIIP, MIS12, MLLT3, MLNR, MLPH, MMP10, MMP2, MMP3, MMP9, MNAT1, MOB2, MOXD1, MPP7, MPZL2, MRGPRF, MRPL17, MRPL19, MRPL47, MRPS16, MSH2, MST1, MSTO1, MT1H, MT1HL1, MTERF3, MTF2, MTHFD2, MTMR7, MTPAP, MTX1, MUC2, MYADM, MYBPC3, MYH10, MYH4, MYL4, MYL7, MYO9B, MYOG, MYOM2, NAA15, NAA40, NABP1, NAMPT, NAPSA, NAT16, NCAPG2, NCDN, NCF1, NCF2, NCOA4, NCOR1, NDC80, NDUFA12, NDUFAB1, NDUFAF3, NDUFAF4, NDUFB4, NDUFV2, NEBL, NECTIN4, NEDD1, NEDD4L, NEFH, NEFM, NEK2, NEK4, NET1, NFATC2IP, NFE2, NFIC, NFKB2, NFKBIL1, NFYC, NID1, NID2, NLE1, NME1, NME5, NOAZFP, NOD2, NOLC1, NOS3, NPM1, NPPB, NPR3, NPRL2, NPY1R, NR2F2, NR2F6, NR3C1, NRBP1, NREP, NRG4, NRN1, NRP1, NSD2, NT5C2, NT5E, NTRK1, NTRK2, NUDT4, NUDT7, NUP58, NUSAP1, NXN, OAS2, ODC1, ODF1, OFD1, OGN, OGT, OLFML1, OPLAH, OPTN, OR10H5, OR10S1, OR2D3, OR4S2, OR56B4, OR5P3, ORC3, ORC5, OSBPL11, OTOP3, P2RY14, P2RY4, P4HA2, P4HB, PA2G4, PABIR2, PADI4, PAEP, PAFAH2, PAK3, PALM2AKAP2, PAM, PAQR4, PARD6A, PARVB, PARVG, PCBP2, PCDH20, PCDH9, PCDHAC1, PCDHB15, PCK2, PCMTD1, PCNA, PDCD10, PDCD4, PDE1C, PDE4A, PDE4B, PDE7B, PDGFB, PDGFRA, PDIA3, PDLIM1, PDLIM7, PDRG1, PDZD7, PELO, PFDN6, PFKP, PGAM2, PGAM5, PGRMC1, PHACTR3, PHB1, PHF2, PHGDH, PHOX2A, PI4KA, PIGR, PIK3CA, PIK3CB, PIK3CD, PIK3R1, PIK3R2, PIK3R3, PIK3R5, PIK3R6, PIM1, PIM2, PIP4K2A, PIR, PISD, PITPNB, PJA1, PKHD1, PLA2G2C, PLA2G3, PLD4, PLEC, PLG, PLK4, PLTP, PMS1, PNRC2, PODXL, POGLUT1, POLD1, POLD2, POLD4, POLDIP2, POLR1D, POLR2F, POLR2H, POLR2I, POM121, PON1, POP7, POU5F1, POU5F2, PPARD, PPARGC1A, PPFIA4, PPIB, PPIF, PPME1, PPP1R12A, PPP1R9B, PPP2CB, PPP2R1A, PPP2R3A, PPP2R5D, PPP3CB, PQBP1, PRAME, PRCP, PRDM14, PRDM16, PRDM4, PRDX4, PRKAB1, PRKACA, PRKAR1A, PRKAR1B, PRKAR2A, PRKCA, PRKCZ, PRKX, PROCR, PROX1, PRPS2, PRR11, PRRX2, PSMA1, PSMA2, PSMA7, PSMB10, PSMB4, PSMB8, PSMB9, PSMC1, PSMD1, PSMD10, PSMD12, PSMD13, PSMD3, PSMD6, PSMD7, PSMD9, PSMF1, PSTPIP2, PTEN, PTGIR, PTGR1, PTHLH, PTK2, PTK7, PTPMT1, PTPN11, PTPN12, PTPN2, PTPN6, PTPRE, PTPRO, PTTG1, PXDC1, PYCARD, PYGL, PYROXD2, QPRT, QSOX1, RAB11FIP1, RAB14, RAB22A, RAB3GAP2, RABAC1, RABIF, RACK1, RADX, RAF1, RAN, RANBP2, RAPGEF3, RARB, RARRES1, RARRES2, RASA1, RASSF5, RAX, RB1, RB1CC1, RBBP6, RBBP7, RBM15, RBM34, RBM38, RBMS1, RBMS3, RBPMS2, RCSD1, RELB, REN, RET, RFC2, RFX1, RGL1, RGS10, RGS19, RGS2, RHNO1, RHOBTB3, RHOU, RIGI, RIN2, RIOK3, RIPPLY3, RMND5A, RNASE11, RNASE2, RNASET2, RNF144B, RNF24, ROBO4, ROGDI, RPA1, RPA2, RPL10, RPL15, RPL30, RPL34, RPL36A, RPL37, RPL7, RPL7A, RPLP0, RPLP2, RPN1, RPP14, RPP40, RPRM, RPS27A, RPS6KA1, RPS6KA3, RPS6KA5, RPS6KB1, RRM1, RRP1, RRP1B, RTN1, RUNX1, RXYLT1, RYBP, S100A8, S100B, S100P, S1PR1, SAMD4A, SAMHD1, SBNO2, SCAF11, SCAF4, SCAMP2, SCD, SCG5, SCHIP1, SCN11A, SCN4A, SCO2, SCPEP1, SCYL3, SDC1, SDF4, SDHD, SDR9C7, SEC22B, SEC23A, SEC24C, SEC61A1, SEC62, SELENOP, SELL, SEMA4B, SEMA7A, SEPSECS, SERINC2, SERPINA7, SERPINB5, SERPINB9, SERPINE1, SERPING1, SERTAD4, SESN2, SESTD1, SF1, SF3B5, SGPL1, SHC1, SHC2, SHC3, SHD, SHH, SHISA9, SHROOM3, SIAH1, SIGMAR1, SIK1, SIN3A, SIRT3, SIX6, SLAMF7, SLAMF8, SLC12A2, SLC14A1, SLC16A2, SLC25A13, SLC29A1, SLC2A1, SLC30A8, SLC38A1, SLC38A4, SLC39A13, SLC39A8, SLC4A10, SLC67A1, SLC6A6, SLC6A8, SLC7A1, SLC8A2, SLC9A5, SLCO2B1, SLFN13, SMAD1, SMARCA5, SMC4, SMG1, SMIM14, SMNDC1, SMOC1, SNAP29, SNCB, SND1, SNORC, SNRPD2, SNRPD3, SNRPN, SNX17, SOCS3, SOD1, SOD2, SOHLH2, SORBS1, SORCS3, SOS2, SOX18, SP1, SPARCL1, SPAST, SPATS2, SPEF2, SPICE1, SPIN1, SPINT1, SPOCK1, SPOPL, SPTBN1, SQSTM1, SRD5A2, SREK1IP1, SRF, SRGAP2, SRGAP3, SRGN, SRSF7, SRSF8, SSR3, ST18, ST3GAL6, ST6GAL1, ST8SIA2, STARD10, STAU2, STK38, STK4, STMN3, STX18, SULF1, SULT1A1, SUSD5, SUZ12, SV2C, SYAP1, SYBU, SYCP1, SYNE4, SYNGR3, SYNGR4, SYNPO2L, SYT11, SZT2, TAF1, TAF4, TAL1, TAPBPL, TAX1BP1, TBC1D31, TBC1D5, TBCB, TBL1X, TBL1XR1, TBP, TBX15, TBX19, TCERG1, TCF7L1, TCF7L2, TCIM, TEF, TENT4A, TENT5A, TENT5B, TERF1, TFAP2A, TG, TGFB2, THEMIS2, THRB, THUMPD2, TIA1, TIGD5, TIMM10B, TIMM17A, TIRAP, TK1, TLCD3A, TLN1, TM6SF2, TM7SF3, TMC5, TMC6, TMCC2, TMED2, TMED3, TMEM131L, TMEM140, TMEM176A, TMEM187, TMEM237, TMEM242, TMEM245, TMEM259, TMEM50B, TMEM51, TMPO, TMSB10, TMTC3, TMX4, TNC, TNFAIP2, TNFAIP3, TNFRSF1A, TNFRSF21, TNFSF10, TNIP3, TNNT2, TNS1, TNS4, TOMM70, TOP6BL, TRA2A, TRAF3IP3, TRAF5, TRAF6, TREH, TRIB3, TRIM11, TRIM2, TRIM21, TRIM22, TRIM23, TRIM29, TRIM38, TRIM47, TRIM62, TRIP11, TRIP13, TRNT1, TRPS1, TSC22D1, TSC22D2, TSHZ2, TSPAN18, TSPAN33, TSPAN5, TSR1, TSR3, TST, TTC39B, TTLL12, TUBA4A, TUBB, TUG1, TYR, TYRO3, U2SURP, UAP1, UBA52, UBA7, UBE2D1, UBE2E1, UBE2L3, UBE2N, UBE2NL, UBQLN2, UBR5, UBR7, UBXN2B, UCHL3, UCK2, UCN2, UCP2, UGT2B10, UGT2B15, UMPS, UNC119, UNG, UQCR11, USP33, UTP11, UTP18, VAMP2, VAMP3, VAV1, VCAM1, VDAC1, VDAC3, VEGFA, VIPR2, VNN1, VNN2, VRK1, VRK2, VSTM4, WASF1, WDR74, WDR76, WDR90, WEE1, WFDC1, WNT5A, WNT7B, WSB1, WT1, XAF1, XCL1, XDH, XIAP, XK, XPC, XPO1, XYLT1, YAP1, YBX1, YES1, YPEL5, YWHAQ, ZBED1, ZBTB18, ZBTB24, ZBTB7B, ZC3H15, ZCCHC9, ZFHX3, ZFYVE16, ZGRF1, ZIC1, ZIC2, ZIK1, ZMYND11, ZNF177, ZNF217, ZNF24, ZNF263, ZNF35, ZNF367, ZNF43, ZNF451, ZNF468, ZNF521, ZNF549, ZNF567, ZNF608, ZNF638, ZNF703, ZNF721, ZNF805, ZSCAN18, ZWILCH
